Paper: PMC10942716
Gene lists read by software from the paper's tables and supplementary files (Rummagene). Names were converted to human gene symbols, whatever the organism studied; row order is not kept.

Column: boe-15-3-1798.nxml-Table_1-Experiment
Genes (7): C2, C3, C4A, C5, C6, C7, PLEKHM1
